Paper: PMC9903835
Gene lists read by software from the paper's tables and supplementary files (Rummagene). Names were converted to human gene symbols, whatever the organism studied; row order is not kept.

Column: mmc10.xlsx-Sheet1-Unnamed_3
Caption: and at 52 signals a credible set variant overlapped a cytokine-responsive beta cell cCRE (**Table S9**)  Table S9. T1D risk variants in cytokine-responsive beta cell cCREs, related to Figure 6
Genes (43): ACOXL, ADCY3, AGO2, BACH2, BAD, BATF3, BCL11A, CAMK4, CCR5, CCR7, CDKN1C, COLEC10, CTRB2, CYP27B1, DEXI, DLK1, FLI1, GLIS3, GSDMB, HORMAD2, IFIH1, IL10, IL2, IL27, IL2RA, INS, IRF1, ITGB7, LMO7, MAPT, NEURL4, NOTCH2, NRP1, PRKD2, PTPN2, RAD51B, RASGRP1, SH2B3, TAGAP, TOX, TYK2, UBE2G1, ZFP36L1

Column: mmc9.xlsx-Sheet_1-Unnamed_1
Caption: TF binding by calculating a preferential binding score (PBS) score between alleles (Figure 5B, **Table S8**)  Table S8. SNP-SELEX variants with preferential TF binding, related to Figure 5
Genes (481): ALX1, ALX3, ARNT2, ARX, ASCL1, ASCL2, ATF2, ATF3, ATF4, ATF6, ATF6B, ATOH1, ATOH7, BACH2, BARHL1, BARHL2, BARX2, BATF, BATF3, BBX, BCL6, BCL6B, BHLHA15, BHLHE22, BHLHE23, BHLHE40, BMAL2, BSX, CDX1, CDX4, CEBPB, CEBPE, CEBPG, CLOCK, CPSF4, CREB1, CREB3, CREB3L1, CREB5, CREM, CRX, CTCF, CUX1, CUX2, DBP, DBX2, DEAF1, DLX1, DLX2, DLX3, DLX4, DLX5, DLX6, DMBX1, DMRT3, DMRTA1, DRGX, DUXA, E2F4, E2F7, EBF2, EGR1, EGR2, EGR3, EGR4, ELF1, ELF2, ELF3, ELF4, ELF5, ELK1, ELK3, ELK4, EMX1, EN1, EN2, EOMES, ERG, ESRRA, ESRRB, ESRRG, ESX1, ETS1, ETS2, ETV1, ETV2, ETV4, ETV5, ETV7, EVX1, EVX2, FERD3L, FEV, FIGLA, FLI1, FOS, FOSB, FOSL1, FOXA1, FOXA2, FOXA3, FOXB1, FOXC2, FOXD2, FOXD3, FOXD4L5, FOXE1, FOXI1, FOXI2, FOXJ2, FOXK1, FOXK2, FOXL2, FOXM1, FOXO1, FOXO3, FOXO4, FOXO6, FOXP2, FOXP3, FOXQ1, FOXR2, GATA2, GATA3, GATA4, GATA5, GATA6, GBX2, GCM1, GCM2, GFI1, GFI1B, GLI2, GLI3, GLIS1, GLIS3, GMEB1, GRHL1, GSC, GSC2, GSX1, GSX2, HES2, HES6, HESX1, HEY1, HEY2, HIC1, HLF, HMBOX1, HMX1, HMX2, HMX3, HNF1A, HNF1B, HOXA10, HOXA11, HOXA13, HOXA2, HOXA4, HOXA5, HOXA6, HOXA7, HOXA9, HOXB13, HOXB4, HOXB5, HOXB7, HOXB9, HOXC10, HOXC11, HOXC4, HOXC8, HOXC9, HOXD1, HOXD10, HOXD12, HOXD13, HOXD3, HOXD4, HOXD9, HSF1, HSF2, HSF4, HSF5, HSFY1, HSFY2, INSM1, IRF2, IRF3, IRF4, IRF5, IRF6, IRF7, IRF8, IRF9, IRX5, ISL1, ISX, JDP2, JUN, JUNB, JUND, KLF10, KLF11, KLF12, KLF13, KLF14, KLF15, KLF16, KLF2, KLF3, KLF4, LEF1, LHX1, LHX4, LHX5, LHX8, LHX9, LIN28B, LINGO4, LMX1A, LMX1B, MAF, MAFA, MAFB, MAFF, MAFG, MAX, MBNL2, MEF2B, MEF2C, MEIS2, MEOX1, MEOX2, MIXL1, MLX, MNX1, MSC, MSX1, MSX2, MTF1, MYBL1, MYBL2, MYCN, MYF6, MYOD1, MYOG, NANOG, NCOA3, NEUROD1, NEUROG1, NEUROG2, NFAT5, NFATC1, NFATC2, NFATC3, NFATC4, NFE2, NFIB, NFIC, NFIX, NFKB2, NHLH1, NHLH2, NKX2-3, NKX2-4, NKX2-5, NKX2-8, NKX6-1, NKX6-2, NPAS2, NR1D1, NR1D2, NR1I2, NR1I3, NR2C1, NR2E1, NR2F1, NR2F6, NR3C1, NR3C2, NR4A1, NR4A2, NR4A3, NR5A1, NR5A2, NR6A1, NRL, OLIG2, OLIG3, ONECUT1, ONECUT2, ONECUT3, OSR2, OTX1, OTX2, OVOL1, OVOL2, PAX1, PAX2, PAX5, PAX6, PAX7, PAX8, PAX9, PBX1, PBX2, PDX1, PHOX2A, PHOX2B, PITX1, PITX2, PITX3, PKNOX1, PKNOX2, POU1F1, POU2F2, POU2F3, POU3F2, POU3F4, POU4F1, POU4F2, POU4F3, POU5F1, POU6F1, PPARG, PRDM1, PROP1, PROX1, PROX2, PTF1A, RARA, RARB, RARG, RAX, RBPJ, RFX1, RFX2, RFX3, RFX4, RFX5, RFX6, RFX7, RHOXF1, RHOXF2, RORA, RORB, RUNX3, RXRA, RXRB, RXRG, SCRT1, SCRT2, SHOX, SIM1, SIX1, SIX2, SIX4, SIX6, SKOR2, SMAD5, SNAI1, SNAI2, SOHLH2, SOX10, SOX11, SOX12, SOX14, SOX15, SOX18, SOX2, SOX3, SOX30, SOX4, SOX7, SOX8, SOX9, SP3, SP8, SP9, SPIB, SREBF1, SREBF2, SRF, TBX2, TBX20, TBX21, TBX3, TCF12, TCF15, TCF21, TCF4, TCF7, TCF7L2, TEAD1, TEAD2, TF, TFAP2A, TFAP2B, TFAP2C, TFAP2E, TFAP4, TFCP2, TFCP2L1, TFE3, TFEB, TFEC, TGIF2, TGIF2LX, TGIF2LY, THRB, TLX2, TLX3, TP63, UBP1, USF1, USF2, USF3, VAX1, VAX2, VENTX, VSX1, VSX2, XBP1, XPA, YBX1, YY1, YY2, ZBTB12, ZBTB18, ZBTB2, ZBTB20, ZBTB26, ZBTB33, ZBTB34, ZBTB37, ZBTB43, ZBTB46, ZBTB7A, ZBTB7B, ZFP41, ZFP42, ZGLP1, ZIC1, ZIC3, ZIC4, ZNF138, ZNF140, ZNF143, ZNF174, ZNF282, ZNF32, ZNF396, ZNF410, ZNF436, ZNF444, ZNF501, ZNF524, ZNF57, ZNF580, ZNF581, ZNF597, ZNF660, ZNF684, ZNF704, ZNF713, ZNF740, ZNF75A, ZNF77, ZNF771, ZNF784, ZNF787, ZNF821, ZSCAN1, ZSCAN16, ZSCAN23, ZSCAN29, ZSCAN31, ZSCAN4, ZSCAN9

Column: mmc8.xlsx-Motif_summary_csv-Unnamed_1
Caption: across four binding cycles, where the entire experiment was performed in duplicate (Figure 5A; **Table S7**)  Table S7. TFs tested in SNP-SELEX assay and motif enrichment, related to Figure 5
Genes (520): ALX1, ALX3, ARGFX, ARNT2, ARX, ASCL1, ASCL2, ATF2, ATF3, ATF4, ATF6, ATF6B, ATOH1, ATOH7, BACH2, BARHL1, BARHL2, BARX2, BATF, BATF3, BBX, BCL11B, BCL6, BCL6B, BHLHA15, BHLHE22, BHLHE23, BHLHE40, BMAL2, BSX, CDC5L, CDX1, CDX4, CEBPB, CEBPE, CEBPG, CERS6, CLOCK, CPSF4, CREB1, CREB3, CREB3L1, CREB3L4, CREB5, CREM, CRX, CTCF, CUX1, CUX2, DBP, DBX2, DEAF1, DLX1, DLX2, DLX3, DLX4, DLX5, DLX6, DMBX1, DMRT1, DMRT3, DMRTA1, DMRTC2, DRGX, DUXA, E2F1, E2F4, E2F7, E2F8, EBF2, EGR1, EGR2, EGR3, EGR4, ELF1, ELF2, ELF3, ELF4, ELF5, ELK1, ELK3, ELK4, EMX1, EN1, EN2, EOMES, ERG, ESR1, ESR2, ESRRA, ESRRB, ESRRG, ESX1, ETS1, ETS2, ETV1, ETV2, ETV4, ETV5, ETV7, EVX1, EVX2, FERD3L, FEV, FIGLA, FLI1, FOS, FOSB, FOSL1, FOXA1, FOXA2, FOXA3, FOXB1, FOXC2, FOXD2, FOXD3, FOXD4L5, FOXE1, FOXI1, FOXI2, FOXJ2, FOXK1, FOXK2, FOXL2, FOXM1, FOXO1, FOXO3, FOXO4, FOXO6, FOXP2, FOXP3, FOXQ1, FOXR2, GATA2, GATA3, GATA4, GATA5, GATA6, GBX2, GCM1, GCM2, GFI1, GFI1B, GLI2, GLI3, GLIS1, GLIS3, GMEB1, GMEB2, GRHL1, GSC, GSC2, GSX1, GSX2, HELT, HES2, HES5, HES6, HESX1, HEY1, HEY2, HHEX, HIC1, HLF, HMBOX1, HMX1, HMX2, HMX3, HNF1A, HNF1B, HOXA1, HOXA10, HOXA11, HOXA13, HOXA2, HOXA4, HOXA5, HOXA6, HOXA7, HOXA9, HOXB13, HOXB4, HOXB5, HOXB7, HOXB9, HOXC10, HOXC11, HOXC4, HOXC8, HOXC9, HOXD1, HOXD10, HOXD12, HOXD13, HOXD3, HOXD4, HOXD9, HSF1, HSF2, HSF4, HSF5, HSFY1, HSFY2, INSM1, IRF2, IRF3, IRF4, IRF5, IRF6, IRF7, IRF8, IRF9, IRX1, IRX5, ISL1, ISX, JDP2, JUN, JUNB, JUND, KLF10, KLF11, KLF12, KLF13, KLF14, KLF15, KLF16, KLF2, KLF3, KLF4, LBX2, LEF1, LHX1, LHX4, LHX5, LHX6, LHX8, LHX9, LIN28B, LINGO4, LMX1A, LMX1B, MAF, MAFA, MAFB, MAFF, MAFG, MAX, MBNL2, MEF2B, MEF2C, MEIS2, MEIS3, MEOX1, MEOX2, MESP2, MGA, MIXL1, MLX, MNX1, MSC, MSX1, MSX2, MTF1, MYBL1, MYBL2, MYCN, MYF6, MYOD1, MYOG, NANOG, NCOA3, NEUROD1, NEUROD2, NEUROG1, NEUROG2, NFAT5, NFATC1, NFATC2, NFATC3, NFATC4, NFE2, NFIB, NFIC, NFIX, NFKB2, NHLH1, NHLH2, NKX2-3, NKX2-4, NKX2-5, NKX2-8, NKX6-1, NKX6-2, NPAS1, NPAS2, NPAS4, NR1D1, NR1D2, NR1I2, NR1I3, NR2C1, NR2E1, NR2F1, NR2F6, NR3C1, NR3C2, NR4A1, NR4A2, NR4A3, NR5A1, NR5A2, NR6A1, NRL, OLIG1, OLIG2, OLIG3, ONECUT1, ONECUT2, ONECUT3, OSR1, OSR2, OTX1, OTX2, OVOL1, OVOL2, PAX1, PAX2, PAX5, PAX6, PAX7, PAX8, PAX9, PBX1, PBX2, PDX1, PHOX2A, PHOX2B, PITX1, PITX2, PITX3, PKNOX1, PKNOX2, POU1F1, POU2F2, POU2F3, POU3F2, POU3F4, POU4F1, POU4F2, POU4F3, POU5F1, POU6F1, PPARD, PPARG, PRDM1, PRDM4, PROP1, PROX1, PROX2, PRRX1, PRRX2, PTF1A, RARA, RARB, RARG, RAX, RBPJ, RFX1, RFX2, RFX3, RFX4, RFX5, RFX6, RFX7, RHOXF1, RHOXF2, RORA, RORB, RUNX2, RUNX3, RXRA, RXRB, RXRG, SCRT1, SCRT2, SCX, SHOX, SIM1, SIX1, SIX2, SIX4, SIX6, SKOR2, SMAD5, SNAI1, SNAI2, SNAI3, SOHLH2, SOX10, SOX11, SOX12, SOX14, SOX15, SOX18, SOX2, SOX3, SOX30, SOX4, SOX7, SOX8, SOX9, SP3, SP8, SP9, SPDEF, SPIB, SREBF1, SREBF2, SRF, TBX2, TBX20, TBX21, TBX3, TBX4, TCF12, TCF15, TCF21, TCF23, TCF4, TCF7, TCF7L2, TEAD1, TEAD2, TFAP2A, TFAP2B, TFAP2C, TFAP2E, TFAP4, TFCP2, TFCP2L1, TFE3, TFEB, TFEC, TGIF2, TGIF2LX, TGIF2LY, THRB, TLX2, TLX3, TP63, TP73, UBP1, USF1, USF2, USF3, VAX1, VAX2, VENTX, VSX1, VSX2, XBP1, XPA, YBX1, YY1, YY2, ZBED1, ZBTB12, ZBTB14, ZBTB18, ZBTB2, ZBTB20, ZBTB26, ZBTB33, ZBTB34, ZBTB37, ZBTB43, ZBTB46, ZBTB7A, ZBTB7B, ZFP41, ZFP42, ZGLP1, ZIC1, ZIC3, ZIC4, ZNF138, ZNF140, ZNF143, ZNF174, ZNF282, ZNF32, ZNF396, ZNF410, ZNF436, ZNF444, ZNF501, ZNF524, ZNF57, ZNF580, ZNF581, ZNF597, ZNF660, ZNF684, ZNF704, ZNF713, ZNF740, ZNF75A, ZNF77, ZNF771, ZNF784, ZNF787, ZNF821, ZSCAN1, ZSCAN16, ZSCAN23, ZSCAN29, ZSCAN31, ZSCAN4, ZSCAN9
